Paper: PMC7678644
Gene lists read by software from the paper's tables and supplementary files (Rummagene). Names were converted to human gene symbols, whatever the organism studied; row order is not kept.

Column: etm-21-01-09445.nxml--Nearby_gene_symbol
Caption: 2 pairs of antisense lncRNA-mRNA (distance <300 kb) were indicated to be coregulated transcripts (**Table II**)  Coexpression analysis of dysregulated lncRNAs subgroupTNNI3TNNT1TGFBIBAMBIZIC5ACAA2PCDP1ADARB1GGT2CRATASIC2
Genes (11): ACAA2 ADARB1 ASIC2 BAMBI CFAP221 CRAT LOC102724197 TGFBI TNNI3 TNNT1 ZIC5
